Paper: PMC5773658 (part 1 of 3)
Gene lists read by software from the paper's tables and supplementary files (Rummagene). Names were converted to human gene symbols, whatever the organism studied; row order is not kept.

Column: 401_2017_1783_MOESM3_ESM.xlsx-Online_Resource_3-Unnamed_1
Caption: Supplementary material 3 (XLSX 208 kb)
Genes (80): ABCA12, ACKR3, AHSP, ANO5, APOL1, ARHGEF10L, ARNT2, ATCAY, ATP9A, AVPR1B, BACE2, BEGAIN, C14orf132, C6orf118, CASS4, CCDC13, CCDC158, CCDC40, CCL26, CHDH, CHRDL1, CHST13, CLNK, COL6A2, DAPK1, DOK7, DPP4, FBLN7, GFRA1, GGACT, GPX3, GRID1, GRIK3, GRIP2, GUCY2C, HHIPL1, HP, HS6ST2, INAVA, IRX3, LAD1, LEF1, LHCGR, LRRC74A, MAL, MAT1A, MYCBPAP, MYL2, NFASC, NUP210, ODAD2, PARVB, PDCD1, PDE10A, PIK3AP1, PLEKHD1, PLP1, PM20D1, PRAME, PTER, PTPRE, PXDNL, RASAL1, RFX4, RNF39, SDC2, SFRP4, SH3RF3, SIGLEC1, SMOC1, TEC, TG, TIE1, TIMP3, TP53AIP1, TXK, VIT, VSIG8, VWA5B1, WIPF3

Column: 401_2017_1783_MOESM3_ESM.xlsx-Online_Resource_3-Unnamed_2
Caption: Supplementary material 3 (XLSX 208 kb)
Genes (884): AACS, AAR2, ABCD4, ACACB, ACAD9, ACOT11, ACOT6, ACOX3, ACTB, ACTN2, ADAM23, ADAM8, ADAMTS14, ADAMTS6, ADAMTSL1, ADGRA2, ADGRF3, ADORA2B, ADRA2A, ADRA2B, ADRB1, ADRB2, AFAP1, AFG2B, AGAP1, AGBL2, AIG1, AK1, AKR1D1, ALCAM, ALDH2, ALDH4A1, ALDH5A1, ALPK1, ANKIB1, ANKRD7, ANTXRL, APOBEC3F, APOL3, ARHGAP21, ARHGEF1, ARHGEF10, ARHGEF11, ARHGEF18, ARHGEF28, ARID1B, ARID3A, ARMC1, ARMH4, ASAP1, ASB1, ASB13, ASB5, ASGR1, ASIC1, ATE1, ATOH7, ATOH8, ATP12A, ATP1B1, ATP2C2, ATP5MC3, ATP6V1B1, ATP6V1E2, ATRNL1, B3GNT6, B4GALNT1, BACH2, BBS9, BCAS4, BCL11A, BCL2L11, BEND3, BEX5, BFSP1, BHLHA9, BHMT, BICDL1, BIN3, BLTP3B, BLVRA, BMERB1, BMF, BMI1, BRINP2, BTBD16, BTF3, C12orf75, C20orf203, C21orf91, C5orf15, CACNA1E, CACNA1S, CACNB4, CACNG4, CALML6, CAPN2, CARS1, CASKIN1, CCDC134, CCDC174, CCDC175, CCDC177, CCDC33, CCDC63, CCDC88C, CCDC90B, CCL21, CCN2, CD1D, CD248, CD44, CD83, CDC16, CDC27, CDC5L, CDCA7, CDK5RAP2, CEMIP, CENPI, CEP104, CEP120, CEP41, CERS4, CERS6, CES4A, CFAP43, CFAP70, CFAP91, CGB7, CGN, CHCHD5, CHD1L, CHMP4B, CHN2, CHRD, CHST10, CHST11, CIDEA, CIMIP1, CKAP2L, CKAP4, CLCN5, CLDN25, CLIP4, CLMN, CLN6, CLTCL1, CLU, CMAS, CMBL, CMIP, CNKSR2, CNNM4, CNOT4, CNST, CNTROB, COA1, COBL, COL11A1, COL28A1, COL4A6, COL9A2, CORO2A, COTL1, CPSF2, CREB5, CREG1, CRTC1, CRYL1, CSGALNACT1, CSNK2A1, CTIF, CTNNBL1, CTSF, CTSL, CTSV, CTSZ, CWH43, CYLD, CYP1A1, CYP2U1, CYP39A1, CYP46A1, CYS1, CYTH1, DACT1, DAPL1, DDO, DDX60L, DEF6, DEFB126, DENND2C, DENND3, DENND5B, DET1, DGCR6, DGKQ, DHODH, DHX15, DICER1, DIPK1A, DISP1, DLD, DLX3, DLX4, DNAH2, DNAJB9, DNMT3A, DOCK1, DOCK4, DPP9, DPY19L1, DRC8, DSE, DUS3L, DUSP15, DUSP2, E2F7, EBF4, ECPAS, ECT2L, EFNA1, EFNA5, EFNB1, EFR3B, EIF4A3, ELL2, ELMOD1, EMILIN3, ENPP7, ENTPD6, EOLA1, EPOP, EPS8L2, ERO1B, ERV3-1, ESRRG, ESYT2, ETV6, EXD2, EXOC2, F12, FADD, FAHD2A, FAM110A, FAM110B, FAM110D, FAM124A, FAM13C, FAM149A, FAM156A, FAM171A2, FAM221A, FAM43B, FAM50B, FANCL, FAR1, FBLN5, FBXL14, FBXO32, FCGR3B, FEZ1, FGF20, FHDC1, FKBP5, FLVCR2, FN1, FN3KRP, FNDC4, FOXB1, FOXC1, FOXN3, FOXP4, FRG2B, FRMD3, FTCD, GAA, GALM, GALNT11, GALNT12, GALNT13, GALNT5, GAREM2, GARIN1A, GARIN4, GARNL3, GAS2, GATAD1, GATM, GC, GCNT1, GDF7, GFI1, GFOD1, GJB2, GLCE, GLRB, GLUL, GMDS, GNA15, GNLY, GNS, GOLGA7B, GOLGA8B, GOSR2, GP1BB, GPA33, GPAM, GPC1, GPHN, GPKOW, GPR157, GRHL1, GRHL2, GRIK2, GRIN2B, GRK4, GRK5, GRTP1, GSPT2, GSTA3, GSTP1, GSX2, GTF2A1, GTF3A, GTSF1, H2BC26, HAAO, HABP2, HABP4, HAND2, HBZ, HECW1, HES1, HES6, HEXD, HLA-DMB, HLA-DOB, HLA-F, HMGN1, HMX2, HPGD, HPS6, HRH1, HS3ST1, HS6ST1, HSF2BP, HSPA12A, HSPG2, HYKK, ICAM2, ID2, IDS, IFNGR1, IFNLR1, IFT54, IFT56, IGFBP5, IGHMBP2, IGSF3, IGSF9, IL12A, IL17D, IL22RA1, IL31RA, IL5, IL6R, IL6ST, ILKAP, IMMP2L, IMPA2, INPP5D, INSM1, INTS10, INTS6L, IQGAP2, IQSEC1, IQSEC2, IRF5, IRS2, ISM2, ITGA6, JAM3, JDP2, JMY, KALRN, KBTBD11, KCNF1, KCNJ11, KCNQ4, KCTD1, KCTD19, KCTD3, KDM7A, KHDC1, KIAA1958, KIF13A, KIF14, KIF16B, KIF21B, KIF7, KLHL14, KLHL24, KLHL29, KLHL30, KLHL42, KMO, KPNA3, KPNA7, KRABD3, L3MBTL4, LAMP3, LAMTOR5, LARGE1, LARP6, LATS2, LBH, LBR, LCLAT1, LCN12, LCOR, LEMD2, LGI2, LHFPL7, LIMCH1, LIMS2, LMBR1, LMTK3, LOXL2, LPIN1, LPL, LRATD2, LRFN3, LRP5, LRRC37A3, LRRC59, LRRC8B, LRRFIP1, LSMEM1, LTA4H, LTBP1, LTBP2, LYRM9, LYSMD4, MAB21L3, MAF, MAP2K4, MAP3K15, MAP3K9, MAP9, MAPKAPK2, MAPRE3, MAPT, MB, MBNL1, MBNL3, MCF2L2, MED15, MED27, MED9, METRNL, MFAP3L, MFHAS1, MFSD2A, MGAT4A, MGST3, MICAL2, MICU2, MMP24, MNX1, MORC4, MOXD1, MPP7, MPZL3, MRAS, MRPS24, MSRB2, MTOR, MXD4, MYLK, MYO3B, N4BP2L1, NANOS3, NAP1L2, NARF, NARS2, NATD1, NAV2, NBAS, NBPF3, NBPF9, NCAM1, NCAPG2, NCS1, NDNF, NDST1, NDUFA12, NDUFV1, NEBL, NECAB2, NECTIN1, NEURL1B, NHSL2, NKX3-2, NLGN1, NMU, NOC3L, NOL4, NOS2, NPC2, NR4A1, NSDHL, NSRP1, NTRK1, NUAK1, NUB1, NUDT10, NUDT11, NVL, NYNRIN, ODAD1, OLFML2A, OLFML2B, OPN4, OR52M1, OSBPL10, OSBPL1A, OSBPL5, OSBPL7, OSMR, OTUB2, OTX1, P2RX7, P2RY2, P4HA3, PABPC4, PAK3, PAK6, PAOX, PAPSS1, PAQR3, PARP1, PARP12, PAXX, PBX1, PCBD1, PCDH7, PCP4L1, PDCD2, PDZD4, PDZK1IP1, PELI3, PFDN4, PGBDF, PHGDH, PHLDA3, PIAS1, PITPNM3, PITX1, PITX3, PKD1L2, PKIA, PKIB, PKP3, PKP4, PLA2G1B, PLA2R1, PLAG1, PLAGL1, PLCE1, PLCL2, PLEKHA1, PLEKHA5, PLPP2, PLXNA2, PLXNA4, PMEPA1, PMPCB, PNMA2, PNMA8A, PNPLA3, PNPT1, PODXL2, POFUT2, POLE4, POLR2J2, POU3F3, PPDPF, PPFIA2, PPFIA3, PPM1E, PPY, PRDM7, PRKAB1, PRKACG, PRKAG3, PRNP, PROC, PRR18, PRR29, PRRG4, PRRX1, PSD, PSMB7, PSMD11, PSMG1, PTGDS, PTGER2, PTPN1, PTPN2, PTPN3, PWWP2B, PXYLP1, PYROXD2, QRFPR, QTMAN, R3HCC1L, RAB11FIP4, RAB32, RAB33A, RAB3GAP1, RAB40B, RAI1, RAN, RAP2A, RAPGEF1, RAPGEF5, RASA2, RASA3, RASD2, RASL11B, RBMX2, RBX1, RDH12, RETREG1, RHBG, RIMS3, RIOK3, RNF125, RNF126, RNF130, RNF187, ROCK2, ROPN1B, RORB, ROS1, RPL38, RPP40, RPS6KA2, RRAGC, RRM2B, RRP1, RTBDN, RTN1, RTN4R, RXFP2, RXYLT1, S100A11, SC5D, SCAND3, SCN1B, SCN3A, SCN3B, SCN4A, SEC22C, SELENOK, SEMA4D, SH3BP4, SH3GL2, SH3PXD2A, SIGIRR, SIK1, SLAIN1, SLC12A8, SLC16A10, SLC22A15, SLC25A23, SLC25A38, SLC25A53, SLC35A3, SLC35B4, SLC35D2, SLC36A1, SLC37A2, SLC46A1, SLC4A11, SLC68A1, SLC6A9, SLC7A2, SLC7A7, SLC7A8, SLC9A9, SLITRK1, SMO, SNAP47, SNN, SNX19, SNX9, SOX6, SP9, SPEF2, SPIDR, SPIN1, SPINT1, SPMIP4, SPMIP8, SPPL2B, SPTBN2, SPTLC1, SPTLC2, SRBD1, SRCIN1, SSBP3, SSTR3, SSX2IP, ST3GAL3, STAP2, STARD5, STC1, STIL, STON2, STXBP2, STYK1, SUCLG1, SUGP2, SUMO3, SYNM, SYNPO, SYT17, SYT2, SYTL2, TASOR2, TBK1, TC2N, TCF7, TCP10L, TCP11L2, TDRD3, TECTA, TENT4A, TENT4B, TESMIN, TET2, TEX2, TGFBI, THSD4, TIGD2, TIMCC, TIPE1, TLCD4, TMCO4, TMEM117, TMEM120B, TMEM121B, TMEM130, TMEM141, TMEM14A, TMEM170B, TMEM178A, TMEM181, TMEM185B, TMEM212, TMEM235, TMEM242, TMEM26, TMEM260, TMEM37, TMEM41A, TMEM45A, TMEM51, TMEM86A, TMEM9, TMEM94, TNFRSF1B, TNFSF10, TNIP2, TNKS, TNN, TOMM7, TOP3B, TP53BP2, TPD52, TPH1, TPRKB, TRABD2A, TRAPPC10, TRAPPC11, TRIM21, TRIM62, TRIM7, TRIM72, TRIT1, TRMT44, TRPM3, TRPM6, TSHR, TSHZ3, TSLIG3B, TSPAN2, TSPAN3, TTC17, TTC7B, TTC8, TTC9, TTLL11, TTYH1, TTYH3, UBE2E2, UCP1, UGGT2, UGT3A2, UGT8, ULBP2, UNC80, USP22, USP31, USP43, USP49, UVRAG, UXS1, VANGL2, VASH2, VAV2, VAX2, VEGFA, VGLL4, VKORC1L1, VPS13D, VSNL1, VWA5A, WAPL, WDR43, WDR48, WDR70, WDR72, WNT1, WNT5A, WNT8B, WWOX, XKR5, XKRX, XYLT2, YPEL1, YPEL5, YTHDC2, ZBED4, ZC3H12D, ZCCHC24, ZDHHC14, ZDHHC17, ZDHHC22, ZFP1, ZFP37, ZFP64, ZFPM2, ZIC5, ZKSCAN3, ZNF12, ZNF181, ZNF195, ZNF213, ZNF219, ZNF229, ZNF251, ZNF267, ZNF354A, ZNF354B, ZNF365, ZNF385C, ZNF426, ZNF440, ZNF443, ZNF519, ZNF521, ZNF564, ZNF572, ZNF573, ZNF704, ZNF763, ZNF777, ZNF787, ZNF92, ZSWIM5

Column: 401_2017_1783_MOESM3_ESM.xlsx-Online_Resource_3-Unnamed_3
Caption: Supplementary material 3 (XLSX 208 kb)
Genes (299): ABCA2, ACVR2B, ADM5, AGMAT, AGT, AKR1C1, ALDH6A1, ALG12, ALKBH6, ANKRD49, ANKS3, ANKUB1, AP1S3, APBA2, APOBEC1, APOBEC3G, ARID2, ARMC6, ARSL, ASIC5, ATF6B, ATP6V1D, B9D2, BACC1, BAIAP2L2, BAP1, BBOX1, BEST1, BRD10, BUD23, C1QTNF1, C2orf66, C5, C5orf58, C6orf15, CAMK2N2, CASQ2, CCDC7, CCDC87, CCNL2, CEND1, CFAP210, CHTF18, CHTF8, CIAPIN1, CLDN8, CLEC6A, COL21A1, CPSF4L, CPTP, CRYAB, CSNK2B, CTLA4, CWC15, CYP7B1, DDX49, DDX53, DHFR2, DHRS9, DMRT1, DNAAF19, DNAI4, DOC2A, DUSP8, DYDC1, ECM2, EFCAB11, ENTR1, ERG28, ERMAP, ERMARD, EVC, EVL, EXOSC5, EXTL2, FAM20C, FAM76B, FANCM, FAR2, FKBP10, GABRB3, GALNT6, GAS6, GATC, GCN1, GJB1, GLRA3, GLYATL1, GLYR1, GPRASP2, GRAP2, GRIA3, GRIK1, GRK7, GSTM1, GTSF1L, GUCA2A, GZMB, H2AC13, H2AC17, H2AC4, HADHA, HEPH, HMMR, HOOK3, HOXB7, ICOS, IDH3G, IFT80, IKBKG, IL1B, INTS9, INVS, ITGAX, IZUMO2, JMJD4, KATNIP, KBTBD4, KCNA2, KCNC3, KCNE4, KCTD11, KIFC2, KLHDC7A, KLHL17, KLHL18, KNOP1, KYAT1, LACC1, LETM2, LRFN4, LRRC14, LRRC40, LRRC41, LRRN2, LYRM4, MAOB, MAP4K2, MAP7D2, MBD6, MED19, MED22, MED31, METTL1, MIOX, MIX23, MMUT, MOSPD2, MROH1, MRPL2, MRPS12, MSH5, MT3, MTREX, MTX1, MYOZ2, MYRF, NAA11, NABP2, NAIF1, NAP1L5, NCOA1, NDUFAF2, NDUFAF3, NHLRC1, NIP7, NLGN2, NPAT, NPHP4, NPR2, NPRL2, NTHL1, NUP62, OR2AT4, OR4S2, ORAI3, ORC3, OXLD1, PATL2, PCDHAC1, PCDHGA12, PDCD11, PDCL2, PDZK1, PEX3, PGLYRP1, PI15, PIWIL2, PLA2G2D, PLA2G2E, PLA2G2F, PLEKHG2, POC1B-GALNT4, POLR2L, POLR3F, PPP2R3C, PPWD1, PRKX, PRR15, PRRG3, PRSS35, PSME3IP1, PSMG2, PSORS1C1, QPCTL, QRSL1, RAB34, RABL2B, RAD9A, RAD9B, RAVER1, RCE1, RFNG, RHBDL2, RINL, RMND1, RNF167, RNF31, RRM2, RTP4, SALL4, SCAF1, SEC16A, SEC61B, SENP3, SEPTIN14, SERPINB9, SHARPIN, SIPA1L2, SIRT2, SLC25A18, SLC26A11, SLC35E2B, SLC38A12, SLC39A7, SLC44A4, SLC52A2, SLC5A6, SLN, SMCO1, SNCA, SNX22, SOHLH2, SRRT, STAC, STK36, STS, STYXL1, SUFU, TAC4, TADA2A, TADA3, TARBP2, TAS2R42, TDP2, TECRL, TEPSIN, TICAM2, TIGD7, TLR1, TLR9, TM2D2, TMEM161B, TMEM179B, TNFRSF10A, TOMM6, TOPORS, TOX4, TP53I13, TPGS2, TRAPPC13, TRIL, TRPT1, TUBA8, TXNDC16, TYMS, U2AF1L4, UBL7, UCN2, USF2, UTP18, VAMP5, VPREB3, VRK3, WDR3, WDR77, WDR83, WNK4, XRRA1, ZBTB37, ZIC1, ZNF490, ZNF556, ZNF565, ZNF582, ZNF597, ZNF674, ZNHIT1, ZSCAN30

Column: 401_2017_1783_MOESM3_ESM.xlsx-Online_Resource_3-Unnamed_4
Caption: Supplementary material 3 (XLSX 208 kb)
Genes (1139): AADACL3, AADACL4, ABCC6, ABCC9, ABCG8, ABI3, ACAN, ACKR1, ACMSD, ACSM4, ACTA1, ACTC1, ACTL8, ACTN3, ACTR3C, ACTRT2, ADA2, ADAM21, ADAM30, ADAMTS10, ADAMTS12, ADAMTS13, ADAMTS17, ADAMTS2, ADARB2, ADCYAP1, ADGRA1, ADGRD1, ADGRE3, ADGRG4, ADH1C, ADPRHL1, ADRA1A, ADRA2C, ADTRP, AFF2, AGXT, AGXT2, AIPL1, AIRE, AIRIM, AJAP1, ALDH1A2, ALDH1A3, ALOX15, ALOX5, ALPI, ALPP, AMPH, AMZ1, ANGPT4, ANKRD34B, ANKRD34C, ANO2, ANPEP, AOX1, APCDD1L, APOB, APOBEC3A, APOD, APOL5, AQP12A, AQP9, ARHGAP28, ARHGAP30, ARHGAP8, ARHGEF16, ART1, ASCL1, ASCL2, ASCL4, ASGR2, ASPG, ASTN1, ATAD3C, ATP2B3, ATP4B, ATP6V0A4, AVP, B3GALT5, B4GALNT2, BANF2, BEND4, BIRC7, BMP3, BNC1, BPI, BPIFA2, BPIFB1, BPIFB2, BPIFB3, BPIFB4, BPIFC, BSND, BTNL2, BTNL8, BTNL9, C10orf67, C11orf21, C11orf87, C12orf56, C16orf54, C16orf96, C1QA, C1QC, C1QTNF8, C1orf94, C2, C20orf202, C3, C5orf47, C6orf58, C8orf34, CA10, CA5A, CABP2, CABP7, CACNA1A, CACNA1B, CACNA2D2, CACNG3, CACNG5, CALB2, CALCA, CALML5, CALN1, CAPN13, CAPN14, CAPN8, CARTPT, CASR, CATSPER4, CBFA2T3, CCDC180, CCDC27, CCDC60, CCDC85A, CCKAR, CCL2, CCL23, CCL3, CCL8, CCNB3, CCR3, CCR6, CCR9, CCRL2, CCT6B, CD163L1, CD1A, CD1B, CD1E, CD200R1, CD244, CD300A, CD300C, CD300E, CD300LB, CD300LD, CD300LG, CD3E, CD40, CD48, CD72, CD84, CD8A, CD93, CDA, CDCP2, CDH1, CDH11, CDH23, CDH26, CDH3, CDRT15, CDX4, CDYL2, CEACAM20, CEACAM21, CEACAM4, CEACAM5, CEACAM8, CEBPA, CEP15, CERS3, CES1, CES5A, CFAP251, CFAP52, CFAP57, CFAP74, CHAT, CHD5, CHGA, CHIT1, CHRM2, CHRNA2, CHRNA3, CHRNA4, CHRNA7, CHRNB3, CHST1, CHST15, CIB4, CILP, CIMAP2, CIMIP4, CLC, CLDN14, CLEC17A, CLEC2L, CLEC4E, CLEC4G, CLIC6, CMKLR1, CNBD2, CNGB1, CNGB3, CNR2, CNTN3, COL15A1, COL20A1, COL23A1, COL5A3, COL6A3, COL6A5, COL6A6, COL9A1, COLQ, COX7B2, CPB2, CPLX2, CPXM2, CPZ, CR1, CR2, CRACR2A, CRB3, CRCT1, CRMP1, CRNN, CRP, CRX, CRYBB2, CRYM, CSAG1, CSF2RB, CSF3R, CSMD1, CSMD2, CST4, CST9, CST9L, CTAG2, CTNND2, CTRB2, CTRC, CUX2, CUZD1, CX3CR1, CXCR1, CXCR2, CYP11B1, CYP11B2, CYP2A13, CYP2B6, CYP3A4, CYP4A22, CYP4B1, CYTL1, DAAM2, DACT2, DAO, DCANP1, DCT, DDX25, DEFA4, DEFA5, DEFA6, DEFB1, DEFB123, DEFB132, DHRS7C, DIO3, DLEC1, DLGAP2, DLK1, DNAH10, DNAI2, DNMT3L, DOC2B, DOCK2, DOK2, DOK5, DPEP1, DPEP3, DPP6, DPPA3, DPT, DRC5, DRD1, DRICH1, DUOX2, DUOXA1, DUOXA2, EBF3, ECHDC3, ECRG4, EDAR, EDDM3A, EDIL3, EDN3, EDNRA, EFCAB3, EGFL6, ELAVL3, ELAVL4, EMX2, ENPP6, ENTPD3, ENTREP2, EPB41L3, EPB42, EPHA8, EPPK1, EPS8L3, EPX, ERICH6B, ERMN, ERN2, ERVMER34-1, EXOC3L2, EYA2, F13A1, F5, FABP1, FABP3, FADS6, FAM110C, FAM163B, FAM174B, FAM3B, FAM3D, FASLG, FAT1, FBLN1, FBLN2, FBP1, FBXO40, FBXO41, FBXO48, FBXW12, FCER2, FCGBP, FCN1, FCRL1, FCRL3, FCRL5, FCRL6, FER1L5, FERD3L, FFAR1, FGD5, FGF17, FGF3, FGF4, FGF6, FHL2, FLI1, FLT1, FLT3, FMO2, FOLR2, FOLR3, FOXA1, FOXF1, FOXI3, FOXL2NB, FOXN1, FREM3, FRMD1, FRMPD2, FRMPD4, FSD2, FSHR, FZD10, GABRA5, GABRD, GABRP, GALNT14, GALNT15, GALNT17, GALNTL5, GALP, GARIN5A, GAS7, GASK1A, GATA1, GATA5, GATA6, GCKR, GCNT4, GDA, GDAP1L1, GDF10, GFI1B, GGTLC1, GHRH, GIMAP8, GIPC3, GJB6, GJD2, GJD4, GKN2, GLB1L3, GLP1R, GLP2R, GLT1D1, GLT6D1, GMCL2, GML, GOT1L1, GPC6, GPR139, GPR142, GPR149, GPR20, GPR26, GPR27, GPR32, GPR45, GPR55, GPR6, GPR78, GPRC5C, GREM1, GREP1, GRIN2A, GRIN3A, GRIP1, GRM4, GSC2, GSG1L, GSTA1, GSTA5, GUCA1A, GYPC, HAND1, HAS1, HBM, HCK, HCLS1, HCN4, HECW2, HEPACAM2, HEPHL1, HHATL, HHIPL2, HK3, HLA-DPB1, HLA-DQB2, HLA-DRA, HMX1, HNF4A, HRG, HRH2, HRH3, HS3ST2, HS3ST3A1, HS3ST6, HSD17B2, HSD3B2, HSPB8, HTR1E, HTR3B, HTR6, HTRA3, HVCN1, IFITM10, IFNL2, IFNL3, IGFL1, IGFL4, IGFN1, IGLL5, IGSF21, IGSF23, IL10, IL12B, IL17REL, IL18R1, IL19, IL1R1, IL21R, IL22RA2, IL23R, IL2RB, IL3, IL36B, IL36G, IL4R, IL9, ILDR1, INS-IGF2, INSC, IQCF1, IQCF2, IQSEC3, IRF8, IRX2, IRX4, IRX6, ISM1, ISX, ITGA8, ITGAD, ITGAL, ITGAM, ITGB2, ITIH1, ITIH2, ITIH5, ITLN1, ITLN2, IVL, JCAD, JPH3, KASH5, KAZN, KCNA1, KCNA5, KCNA6, KCNB2, KCNIP4, KCNJ1, KCNJ12, KCNJ15, KCNK1, KCNK17, KCNK18, KCNK2, KCNK3, KCNQ2, KCNQ3, KCNT1, KDF1, KDM4E, KEL, KIAA1210, KIAA1755, KIF19, KIF25, KIF2B, KIR2DL4, KLHDC7B, KLHL3, KLK11, KLK15, KLK3, KLK4, KLK9, KNDC1, KRT24, KRT26, KRT27, KRT28, KRT31, KRT33A, KRT33B, KRT38, KRT40, KRT6C, KRT72, KRT73, KRT78, KRT83, KRT9, KRTAP1-5, KRTAP17-1, KRTAP23-1, KRTAP4-12, KRTAP4-2, KRTAP4-5, KRTAP9-2, KRTAP9-8, KY, L3MBTL1, LAIR2, LAMP5, LCE2B, LCE2D, LCE3A, LCE3D, LCN9, LELP1, LHFPL4, LHX3, LILRA5, LILRB2, LINGO3, LMAN1L, LOXHD1, LPA, LPAR3, LRFN2, LRRC2, LRRC3, LRRC30, LRRC31, LRRC38, LRRC52, LRRN1, LTF, LY9, LYPD6B, MAB21L4, MACROH2A2, MAFB, MAG, MAGEA11, MAGEA9, MAP1LC3B2, MAP4K1, MARCHF1, MARCO, MAS1, MAS1L, MASP1, MCHR2, MDFI, MEFV, MEGF6, MFNG, MGAT4C, MGMT, MID2, MLN, MMEL1, MMP9, MN1, MOGAT2, MORN1, MORN5, MPO, MPPED1, MRGPRD, MRGPRE, MRGPRF, MRGPRG, MRGPRX1, MROH7, MROH9, MS4A15, MS4A8, MSX2, MT1M, MTMR7, MTUS2, MUC16, MUC2, MUC4, MUC5B, MUC6, MUCL3, MX2, MYH13, MYH2, MYH4, MYL3, MYO18B, MYO1H, MYO7B, MYOCD, MYOD1, NACA2, NANOGNB, NCAN, NCF4, NCKAP1L, NCR2, NELL1, NEU4, NEUROD2, NEUROD4, NHERF4, NKAIN4, NKX6-3, NLRC3, NLRP10, NLRP7, NLRP9, NMBR, NMS, NMUR1, NOC4L, NOS1, NOTO, NOX5, NPBWR1, NPBWR2, NPC1L1, NPEPL1, NPFFR1, NPHS1, NPHS2, NPM2, NPPB, NSG2, NTF3, NTRK3, NUP210L, NXF3, NXPE4, NXPH2, OBP2A, OBP2B, OC90, OCM2, OCSTAMP, OLFM1, OLIG3, OOSP2, OR10S1, OR14J1, OR1G1, OR1M1, OR2B11, OR2B6, OR2F1, OR2Y1, OR3A2, OR4D11, OR4E2, OR4M1, OR4N2, OR51D1, OR51E1, OR52K2, OR56A3, OR56A4, OR5V1, OR6B1, OR6B3, OR6C74, OR6C75, OR6K6, OR6N2, OR8S1, OR9A2, OSCAR, OTOGL, OTOP2, OTOP3, OTOS, OTUD6A, OTUD7A, OTX2, OVCH1, OVOL1, OVOL2, P2RX1, PADI1, PADI4, PADI6, PAEP, PAGE2, PAMR1, PATE4, PCARE, PCBP3, PCDH15, PCP4, PCSK6, PDE6B, PDILT, PDPN, PDX1, PDYN, PGA3, PGLYRP3, PGLYRP4, PGM5, PI3, PIK3R5, PIP, PIRT, PIWIL1, PIWIL4, PKD2L1, PKLR, PKP2, PLA2G4F, PLBD1, PLCH2, PLGLB2, PNLDC1, PNMA3, PNPLA1, PNPLA5, POLN, POTEA, POU2AF2, POU2F2, POU4F3, PPP2R2C, PRB2, PRDM16, PRG2, PRMT8, PRODH2, PROKR2, PROM2, PROP1, PROSER2, PRR15L, PRR21, PRR30, PRSS21, PRSS3, PRSS55, PRSS56, PRSS57, PTF1A, PTGDR, PTPRT, PTX4, R3HDML, RAB11FIP1, RAB19, RAB37, RAB6C, RAC2, RANBP17, RASGEF1A, RASGRF1, RBBP8NL, RBFOX1, RBP3, RBPJL, RD3, RDH8, REC114, REG1B, RELN, RESP18, RETN, RFLNA, RFTN1, RGPD8, RGS11, RGSL1, RIBC2, RIMBP2, RIMS2, RIMS4, RIPK4, RNASE3, RNASE4, RNF135, RNF17, RNF212, RSPO1, RSPO4, RTL1, RTP2, S100A12, S100A7, S100A7A, SACK1A, SAG, SAMD12, SAMD3, SASH3, SAXO1, SCGB1D1, SCGN, SCN1A, SCN2B, SCRT2, SCTR, SCUBE1, SDR42E1, SEC14L4, SEC14L6, SEL1L2, SEMA5A, SERPINA4, SERPINA6, SEZ6, SFTPA1, SFTPA2, SGIP1, SGK2, SH2D4B, SH3GL3, SH3YL1, SHANK1, SHD, SHE, SHH, SHISA2, SHISA6, SIAH3, SIGLEC11, SIGLEC8, SIGLEC9, SIM2, SIRPB1, SIRPB2, SLAMF6, SLAMF9, SLC13A2, SLC13A3, SLC13A5, SLC17A4, SLC17A6, SLC1A6, SLC22A12, SLC22A14, SLC22A16, SLC22A25, SLC22A3, SLC22A6, SLC24A4, SLC25A48, SLC26A5, SLC2A10, SLC2A5, SLC2A9, SLC30A2, SLC35G3, SLC36A2, SLC38A8, SLC45A2, SLC4A1, SLC5A1, SLC5A11, SLC6A1, SLC6A11, SLC6A18, SLC6A19, SLC6A2, SLC6A20, SLC6A5, SLC7A10, SLC7A4, SLC7A9, SLC8A3, SLPI, SMOC2, SMTNL2, SOX17, SOX7, SPACA3, SPACA7, SPATA18, SPATA3, SPATA31F1, SPATC1, SPATS1, SPDYE4, SPINT3, SPMAP2, SPMIP9, SPN, SPNS2, SPNS3, SPRR4, SRARP, SRD5A2, SRRM4, SSTR5, ST14, ST18, ST6GAL2, ST8SIA2, STK32B, STMN4, SUCNR1, SULT1C2, SULT4A1, SUN5, SUSD3, SUSD5, SV2C, SVEP1, SVOPL, SYCN, SYK, SYNDIG1, SYNDIG1L, SYT10, SYT13, SYT16, SYT8, SYT9, TAC1, TACR1, TACR3, TAF1L, TAFA5, TAGAP, TAS1R2, TBATA, TBC1D21, TBC1D26, TBC1D28, TBC1D3B, TBC1D3G, TBX21, TBX5, TBXT, TCEAL5, TCERG1L, TCF15, TCHH, TCHHL1, TCL1A, TCL1B, TDRD10, TDRD12, TDRD9, TEKT3, TESPA1, TEX13B, TEX29, TF, TFAP2D, TFF2, TFF3, TGM3, TGM6, TGM7, THEMIS, TIFAB, TINAGL1, TINCR, TJP3, TLCD3B, TLR7, TLX1, TLX3, TM4SF5, TMC5, TMEM114, TMEM132C, TMEM132D, TMEM132E, TMEM151A, TMEM163, TMEM179, TMEM215, TMEM72, TMPRSS2, TMPRSS4, TMPRSS6, TNFRSF13B, TNFRSF14, TNFRSF8, TNFSF11, TNFSF4, TNNI1, TNNI2, TNNT3, TOGARAM2, TOX2, TPH2, TPO, TPSAB1, TPSD1, TREM1, TREM2, TREML4, TREX2, TRHDE, TRIM29, TRIM40, TRIM61, TRIM63, TRIM71, TRPC6, TRPM2, TRPM5, TSPAN10, TSPAN18, TSPAN32, TSPEAR, TTC22, TTLL10, TUBAL3, UBASH3A, ULK2, UMODL1, UNC13C, UNC93A, UPK2, URAD, USH1C, USH1G, USP6, VAT1L, VIPR2, VRTN, VSTM2B, VSTM4, VSTM5, VSX1, VWA3A, WDFY4, WDR87, WDR93, WFDC11, WFDC12, WFDC2, WFDC8, WNK2, WNT9A, WSCD2, WT1, XAGE3, XAGE5, XKR4, ZAN, ZBP1, ZFP57, ZG16, ZNF215, ZNF469, ZNF518B, ZNF536, ZNF648, ZNF662, ZNF683, ZNF69, ZNF713, ZNRF4, ZP2, ZPBP2, ZSCAN10

Column: 401_2017_1783_MOESM3_ESM.xlsx-Online_Resource_3-Unnamed_5
Caption: Supplementary material 3 (XLSX 208 kb)
Genes (91): ABHD16B, ACCSL, ACHE, ACTBL2, ADAM20, AIFM3, ALX1, ANKRD24, ANXA10, ATP7B, AVPR2, BMP5, C7, C9orf152, C9orf57, CA8, CALML3, CATIP, CD55, CEACAM1, CELF3, CFAP20DC, CHST9, CIBAR2, CLCNKA, CLEC12B, CLEC2A, CNBD1, CNGA1, CPEB1, CRYGS, CTAGE1, DEFB136, ENPP3, ENTHD1, ERICH4, FBXO2, FOCAD, FOXE1, FOXS1, FYB1, G0S2, GABRA2, GABRA4, GLS2, GRAP, GRIA2, GRIN3B, GRM2, IDO2, IL12RB1, IL12RB2, INHBA, IQCJ, KLF14, KNG1, LGALS9C, LIN28A, LNX2, LPAR1, LRRC34, MMP10, MOS, MUSK, NLRP3, NOBOX, OR4K1, OR51B5, OTOP1, PCDHA1, PCDHGA1, PKHD1L1, PTH2R, PTK6, RASAL3, RPH3A, SACK1F, SDS, SELENBP1, SLC13A1, SLCO1C1, SLCO2A1, SNAP25, SNAP91, SYCE1L, THBS2, TIGD4, TOX3, TPRG1, ZNF75A, ZPLD1

Column: 401_2017_1783_MOESM3_ESM.xlsx-Online_Resource_3-Unnamed_6
Caption: Supplementary material 3 (XLSX 208 kb)
Genes (162): ABCB5, ABO, ADAMTSL3, AK9, AKR1E2, AP5M1, APLNR, ARHGAP4, ARMC3, ASPA, ASPNAT, B3GNT3, BDKRB2, BHLHE23, BLK, BMP6, CACNA1I, CACNG2, CALCR, CAMK1G, CAMSAP3, CARD11, CAV3, CCDC190, CCK, CCR7, CDH16, CFAP100, CLCNKB, CMA1, CNNM1, CNTNAP5, COL24A1, COLEC12, COMP, CORIN, CPLX1, CRABP1, CREB3L3, CRTAC1, CYP4F22, DBX1, DNAH3, DNAI1, DPP10, DRC7, EFNA2, ELN, ESPNL, EVA1A, FAM227B, FBXL16, FERRY3, FGF19, FSTL4, FXYD7, FYB2, GAL, GALNT8, GATA4, GPR35, GRM5, GSDMA, HLA-DOA, HPCA, HTR3A, HTR3E, IGLL1, IL16, IL17F, IL1RAPL2, IL1RN, INA, IP6K3, ITGAE, ITK, KCNJ3, KCNJ6, KCNK9, KCNQ1, KIAA1614, KIF4B, KIT, KRT222, LBP, LGSN, LHFPL3, LHX8, LSP1, LY86, MATN1, MDGA2, MGAM, MGAT3, MRGPRX2, MYBPC1, MYEOV, MYT1L, NEB, NLRP1, NPY5R, NR5A1, NRG1, NRG4, NTSR2, NUGGC, OLR1, ONECUT3, OR2S2, P2RX3, PADI2, PAGE2B, PAK5, PCSK2, PIEZO2, PIP5K1B, PLA2G4E, PLAC9, PLCB2, PLEK, PLEK2, PRSS41, PTPRN2, RASSF9, RGS5, RPH3AL, SCN10A, SCNN1B, SEC16B, SEMG2, SGCZ, SHISAL2B, SLAMF1, SLC22A11, SLC35F4, SLC5A8, SLCO2B1, SMIM24, SPATA16, SPATA21, SRD5A1, SSUH2, SVOP, TBX4, TBXAS1, TGM2, TMEM132B, TMEM196, TMEM233, TNFRSF10D, TNR, TNXB, TRPV4, TTYH2, UNC45B, VWCE, VWF, WNT10B, XKR7, ZG16B, ZNF423, ZRANB3

Column: 401_2017_1783_MOESM3_ESM.xlsx-Online_Resource_3-Unnamed_7
Caption: Supplementary material 3 (XLSX 208 kb)
Genes (602): A1CF, AARD, ABCG5, ABI3BP, ACER1, ACP3, ACRV1, ACSM2B, ACTL9, ADAM18, ADAM33, ADAMTS18, ADAMTS19, ADCY8, ADGRF4, ADGRG3, ADGRG5, AKAP3, ALDH3B2, ALPG, ANKRD18B, ANKS4B, ANO9, ANP32D, APOBR, AQP12B, AQP4, ARHGDIG, ARSF, ARSH, ASAH2, ASZ1, ATF7IP2, ATP10B, ATP6V1G3, AZU1, BEND2, BHLHE22, BICDL2, BOLL, BPIFA1, BPIFA3, BPIFB6, BSPH1, BSPRY, BTBD17, BTG4, BTLA, BTNL3, C10orf120, C10orf53, C10orf71, C14orf39, C16orf78, C16orf82, C16orf89, C19orf18, C1QB, C1orf116, C22orf42, C5orf46, C7orf33, C8A, C8orf74, CABP4, CABP5, CACNA1G, CALCB, CAPN11, CAPN6, CAPSL, CASP14, CATSPERD, CATSPERT, CBLN1, CBLN4, CCDC166, CCDC185, CCDC198, CCL1, CCL13, CCL16, CCL4, CCL7, CCR4, CCR8, CD163, CD22, CD300LF, CD33, CD3D, CD5L, CD70, CD86, CDRT15L2, CEACAM3, CEACAM6, CEACAM7, CFAP90, CFHR4, CFTR, CHCHD4, CHL1, CHP2, CHRNB4, CHST4, CLDN18, CLEC12A, CLEC4D, CLEC4M, CLEC7A, CLEC9A, CLSTN2, CMTM5, CMYA5, CNGA2, CNMD, CNTNAP3, CPLX3, CRH, CRIPTO, CSMD3, CST1, CST2, CST5, CXCL1, CXCL6, CYP2A7, CYP2F1, CYP4A11, CYP4F2, CYP4F8, DACH2, DAW1, DCLK3, DEFA3, DEFB128, DKKL1, DPEP2, DRD5, DSC3, DSG2, DYTN, EIF5AL1, ELSPBP1, ERICH3, ESM1, EVC2, F11, F7, FAAH2, FAM135B, FAM170B, FAM187B, FAM216B, FAM47A, FBXO17, FBXO27, FCRL2, FCRL4, FETUB, FFAR2, FFAR3, FGF23, FLG2, FOLR1, FOXA2, FOXI2, FOXR1, FOXR2, FSIP2, FUT3, FUT9, GAB4, GABRA3, GABRQ, GAL3ST2, GARIN6, GCM2, GDF2, GDF6, GGTLC2, GIMAP1-GIMAP5, GIMAP4, GJA10, GJB4, GJB5, GLRA2, GLYATL2, GOLGA6D, GP2, GP5, GP6, GPR12, GPR143, GPR33, GPR4, GPR83, GPRIN2, GRM6, GSDMC, GZMK, GZMM, H1-7, HAO1, HAPLN4, HBA1, HBD, HCRTR2, HEMGN, HHLA2, HLA-DPA1, HOXB1, HS3ST4, HSD11B1, HSD17B13, HTR1F, IGF2, IGFL2, IGLON5, IGSF5, IL17A, IL20, IL24, IL27, IL38, INS, IQCF3, IQCF5, IQCF6, IRAG2, IRX1, IRX5, ISL1, ITIH3, ITIH6, ITPRID1, KBTBD12, KCNA3, KCNC2, KCNK16, KCNS2, KCNV1, KHDC3L, KLK10, KLK12, KLK14, KLK2, KLK6, KLRD1, KPRP, KRT1, KRT14, KRT16, KRT23, KRT25, KRT3, KRT4, KRT5, KRT6A, KRT74, KRTAP10-1, KRTAP10-10, KRTAP10-12, KRTAP10-9, KRTAP12-4, KRTAP13-1, KRTAP16-1, KRTAP19-7, KRTAP19-8, KRTAP2-2, KRTAP24-1, KRTAP25-1, KRTAP3-1, KRTAP3-2, KRTAP4-3, KRTAP4-7, KRTAP4-9, KRTAP5-5, KRTAP7-1, KRTAP9-1, KRTAP9-3, KRTAP9-9, LCE1D, LCE2A, LCE2C, LCE3E, LCE4A, LCE5A, LCE6A, LCN1, LCN8, LEP, LILRA1, LILRA3, LILRA4, LILRB1, LILRB5, LRIT1, LRIT2, LRRC3B, LRRC7, LRRTM4, LY6D, LY6G6F, LYPD2, LYZL2, MAGEA1, MAGEA10, MAGEA4, MAGEA8, MAGED4B, MAJIN, MANEAL, MAP3K19, MARCHF11, MBL2, MC3R, MCHR1, MEDAG, MEP1B, MISP, MNDA, MOGAT3, MPEG1, MPPED2, MROH2B, MS4A10, MS4A7, MSLN, MSMB, MT1H, MTNR1A, MUC22, MUCL1, MXRA5, MYBPC3, MYH1, MYH8, N4BP3, NCCRP1, NCR1, NDN, NEFM, NEUROG3, NGB, NGF, NIPAL2, NKX1-2, NKX2-4, NKX2-8, NKX6-1, NLRP5, NPY1R, NRG3, NRK, NXPE2, ODF1, OLAH, OLFM4, OOEP, OPN1LW, OPRK1, OPTC, OR10A7, OR10G2, OR10G7, OR10H1, OR10H4, OR10J5, OR10K1, OR10K2, OR11A1, OR12D2, OR13A1, OR13C4, OR1D2, OR1D4, OR1I1, OR2A5, OR2AG2, OR2F2, OR2H1, OR3A3, OR4B1, OR4D1, OR4X2, OR51B2, OR51F2, OR52H1, OR56B4, OR5A1, OR5AU1, OR5H1, OR5K4, OR5M9, OR6C3, OR6C6, OR6C65, OR6C68, OR7C2, OR8B2, OR8D2, OR8U8, OR9A4, OTC, PABPC1L2B, PAH, PARVG, PASD1, PATE1, PCDH20, PCED1B, PF4, PHOX2A, PHYHIPL, PITPNM2, PIWIL3, PLA2G12B, PLA2G2C, PLAAT5, PLCB4, PLCXD3, PLG, PLPP4, PLPPR1, POTEB, POU4F1, POU5F1B, PPDPFL, PPP1R17, PPP1R2C, PRAC1, PRAMEF1, PRAMEF12, PRB1, PRB4, PRF1, PRLH, PRLHR, PRM2, PRR23A, PRR23C, PRR35, PRR5-ARHGAP8, PRSS33, PSAPL1, PSG1, PSTPIP1, PTCHD3, PTGFR, PTGS1, PVALB, PYDC1, PYHIN1, PZP, RADX, RASGRP4, RBMXL2, REG3G, RERG, RFPL4A, RFX6, RGPD1, RNASE1, RNASE9, ROBO4, RP1, RPL10L, RTL4, RTP3, RXFP3, S1PR4, SCGB1D2, SCGB1D4, SCGB2B2, SCNN1D, SDR16C5, SELP, SEMG1, SERPINA10, SERPINA9, SERPINI2, SFTPD, SHISA9, SIRPG, SLAMF7, SLC15A5, SLC16A11, SLC16A3, SLC17A3, SLC22A13, SLC22A2, SLC22A7, SLC22A9, SLC25A41, SLC26A8, SLC35G5, SLC39A12, SLC6A7, SLCO4C1, SLITRK4, SMC1B, SMCP, SNTN, SOHLH1, SOST, SOX1, SP140, SPA17, SPAM1, SPATA19, SPATA31C2, SPEM2, SPHKAP, SPIB, SPINK13, SPINK8, SPMIP7, SPOCK3, SST, STAP1, STEAP1B, STK26, SULT2A1, SYCP1, SYCP2L, TAAR6, TAC3, TAFA1, TAS1R1, TAS2R1, TBX18, TCEAL2, TCF24, TCN2, TEKTL1, TEX11, TFEC, TGM4, THBD, THSD7B, TIMD4, TKTL2, TM6SF2, TMC3, TMEM150B, TMEM176A, TMEM200A, TMEM202, TMEM252, TMEM273, TMEM74B, TMPRSS11D, TMPRSS12, TNFRSF11B, TNFSF14, TNFSF15, TNFSF8, TNP2, TOPAZ1, TPPP2, TREML2, TRIM15, TRIM77, TSBP1, TSGA10IP, TSPAN8, TSPOAP1, TUSC1, UBD, UBQLNL, UCN3, UGT1A1, UGT1A3, UGT1A4, UGT1A8, UGT2A2, UGT3A1, UNC5D, USP26, USP51, UTS2R, VAMP8, VAV1, VWC2, WASHC2A, WFDC10A, WFDC10B, WFDC13, WFDC6, WFDC9, WNT8A, XCR1, ZACN, ZBED2, ZC3H12B, ZMYND15, ZNF135, ZNF385B, ZNF835, ZP4
